Gene lists read by software from the paper's tables and supplementary files (Rummagene). Names were converted to human gene symbols, whatever the organism studied; row order is not kept.

Genes (35): ABAT, ABCD1, ACADM, ACP5, ADAMTS3, ADRM1, AIF1, AIM2, AKT3, ASB2, ASGR2, B2M, B3GAT1, BTLA, BTN2A2, CBX6, CCL16, CCL3L1, CCL5, CCR2, CD2, CD22, CD40, CD70, CREB5, CXCL10, CYP27A1, DDX4, GIPR, GPR146, HLA-E, IDO1, IL17A, PRF1, VSIR
Column: 12890_2022_1824_MOESM1_ESM.xlsx-Sheet1-ADAM28
Caption: that represents the immune cells infiltration level and the activity of immune related pathways [2**1**]  Additional file 1: Table S1. The definition of immune terms used for ssGSEA

Genes (33): AHCYL1, AHSA1, AQP9, AXL, BIRC3, C1QC, CCL1, CD101, CD14, CD19, CD226, CD274, CD58, CD72, CDA, CDK5R1, CFP, CPA3, CSRP2, CYBB, DAB2, DDX55, GZMA, HLA-A, IFIT1, IL17RA, LAG3, PLAT, SELP, SMCO4, TBX21, TPO, VSIR
Column: 12890_2022_1824_MOESM1_ESM.xlsx-Sheet1-CD180
Caption: that represents the immune cells infiltration level and the activity of immune related pathways [2**1**]  Additional file 1: Table S1. The definition of immune terms used for ssGSEA

Genes (34): ADAM8, AHR, ALDH1A2, ASGR1, BRIP1, BST2, BTN3A2, C1GALT1C1, C2CD4A, C5orf15, CAPG, CCL14, CCND1, CD109, CD160, CD2, CD27, CD70, CD8B, CHST15, CLEC5A, CMA1, CTLA4, DAPK1, DDX17, DYRK2, HLA-C, IFIT2, IRAG2, LGALS9, NIBAN3, PDCD1, TAP1, TGFBR2
Column: 12890_2022_1824_MOESM1_ESM.xlsx-Sheet1-CD79B
Caption: that represents the immune cells infiltration level and the activity of immune related pathways [2**1**]  Additional file 1: Table S1. The definition of immune terms used for ssGSEA

Genes (31): AHCYL2, ALDH3A2, BCL6, C1orf54, C2CD4B, CCL20, CCL23, CCL3L3, CCT6B, CD1D, CD244, CD28, CD86, CDH2, CDHR1, CNPY3, CTSG, CXCL10, CXCL2, DLC1, FCRL1, FOSB, FOXP3, HIGD1A, ICOSLG, IFIT3, LGMN, PDCD1LG2, RPL37A, S100A12, TNFRSF9
Column: 12890_2022_1824_MOESM1_ESM.xlsx-Sheet1-BLK
Caption: that represents the immune cells infiltration level and the activity of immune related pathways [2**1**]  Additional file 1: Table S1. The definition of immune terms used for ssGSEA

Genes (32): ALCAM, ALDH9A1, APOBEC3A, ARHGAP15, CA2, CARD8, CCL14, CCL26, CCL4, CD200, CD207, CD274, CD37, CD40LG, CNPY4, CRTAM, CXCL13, CXCR4, DCAF12, DNAJC12, FCRL3, HLA-DQB1, ICOS, IDH3A, IRF7, ITGA4, NECTIN3, NOTCH3, PLAUR, RRP12, SLAMF1, UPK3A
Column: 12890_2022_1824_MOESM1_ESM.xlsx-Sheet1-CD19
Caption: that represents the immune cells infiltration level and the activity of immune related pathways [2**1**]  Additional file 1: Table S1. The definition of immune terms used for ssGSEA

Genes (31): ACTG1, AIM2, AKR7A3, ALOX15, B3GALNT1, CASP5, CCL18, CCL5, CD300LB, CD302, CD3D, CD80, CD83, CPM, CREB1, CSF2RA, CTLA4, CXCL9, DRC2, DUSP6, DYNLL1, FCGR2A, FCRL5, GPR183, HLA-DQB2, ICOS, IL3RA, ISG20, L1CAM, TGFBR3, TNFSF14
Column: 12890_2022_1824_MOESM1_ESM.xlsx-Sheet1-MS4A1
Caption: that represents the immune cells infiltration level and the activity of immune related pathways [2**1**]  Additional file 1: Table S1. The definition of immune terms used for ssGSEA

Genes (31): AMT, ANXA5, ATP5F1B, BBS12, CCNB1, CD209, CD3E, CD84, CEACAM3, CNR1, CRTC2, CTSZ, FCGR2B, FCN1, FCRLA, GNAI1, GNLY, GPR137B, GPRC5C, HAVCR2, HLA-DQA2, IL11RA, LIPA, MAGED1, MMP25, MMP7, MX1, NR4A3, PDCD1LG2, SLAMF1, TNFSF15
Column: 12890_2022_1824_MOESM1_ESM.xlsx-Sheet1-TNFRSF17
Caption: that represents the immune cells infiltration level and the activity of immune related pathways [2**1**]  Additional file 1: Table S1. The definition of immune terms used for ssGSEA

Genes (30): ARL1, ATP5MG, ATP6V1B2, BST1, CCL11, CCR7, CD33, CD3G, CNR2, CRTC3, CXCL1, FCGR3A, FGF2, FTL, GRIN1, GZMB, HAL, HDAC9, HLA-DQA1, ICAM1, IL17C, LAG3, LAMP3, LRP1, MX2, NUCB2, ST3GAL6, TIGIT, TNFRSF18, TNFSF18
Column: 12890_2022_1824_MOESM1_ESM.xlsx-Sheet1-IGHM
Caption: that represents the immune cells infiltration level and the activity of immune related pathways [2**1**]  Additional file 1: Table S1. The definition of immune terms used for ssGSEA

Genes (31): ATIC, ATP6V1A, CD151, CD36, CD69, CD70, CFL1, CSF2, CYTH1, DEPDC5, DUSP2, EIF1, FERMT3, GPR18, HDGFL2, HLA-A, HLA-DQA1, HLA-E, HSPA6, IFNG, IL17F, IL4I1, INKA2, LAIR1, LRRC42, MX2, NRP2, OFD1, RSAD2, TNFRSF25, TNFSF4
Column: 12890_2022_1824_MOESM1_ESM.xlsx-Sheet1-GNG7
Caption: that represents the immune cells infiltration level and the activity of immune related pathways [2**1**]  Additional file 1: Table S1. The definition of immune terms used for ssGSEA

Genes (31): ATP5F1A, BCL2L1, CD47, CD8A, CDK5, CEBPA, CXCL9, DAXX, DAZAP2, EIF4A1, ESCO2, FFAR2, GPSM3, HLA-DMA, HVCN1, IL12A, IL17RC, IL33, ITGA9, KLRC1, KRT86, MARCO, OGT, OSBPL1A, PDE6C, PORCN, TIGIT, TNFRSF4, TNFSF10, TNFSF8, TNFSF9
Column: 12890_2022_1824_MOESM1_ESM.xlsx-Sheet1-MICAL3
Caption: that represents the immune cells infiltration level and the activity of immune related pathways [2**1**]  Additional file 1: Table S1. The definition of immune terms used for ssGSEA

Genes (29): ADA2, ANXA1, C1QB, CAPZA1, CD48, CETN3, CTBS, CXCL12, DGKH, ETS1, FPR1, FUT4, HLA-DOB, ICOSLG, IL10RB, IL12B, IL17RE, IL18BP, MAK, MLST8, MMP12, PDE4B, PDIA4, PKD2L2, PSMC4, RNASE3, RUBCN, TNFRSF8, TNFSF9
Column: 12890_2022_1824_MOESM1_ESM.xlsx-Sheet1-SPIB
Caption: that represents the immune cells infiltration level and the activity of immune related pathways [2**1**]  Additional file 1: Table S1. The definition of immune terms used for ssGSEA

Genes (27): CD52, CLEC10A, CSE1L, CXCL10, CXCR1, DLL4, ELMOD3, EXO1, FPR2, GPR65, HLA-DRB1, ICAM2, IL23A, IL4R, IRF1, KIR3DL1, KLRF1, LILRA5, MNDA, NCF1, PHLDA1, S100A4, SERTAD2, SNURF, TLR2, TNFRSF9, UPP1
Column: 12890_2022_1824_MOESM1_ESM.xlsx-Sheet1-HLA-DOB
Caption: that represents the immune cells infiltration level and the activity of immune related pathways [2**1**]  Additional file 1: Table S1. The definition of immune terms used for ssGSEA

Genes (27): BMPER, CD53, CD86, CLEC4A, DPYD, ENTPD5, EXOC6, FRAT2, GEMIN6, HFE, HIVEP2, IL21R, IL32, IL5RA, ILDR1, ITGAL, LGALS1, MRC1, PLA2G2D, PLA2G4A, PRF1, RDX, SIGLEC8, SIRPA, SPCS3, STEAP4, TNFSF14
Column: 12890_2022_1824_MOESM1_ESM.xlsx-Sheet1-IGKC
Caption: that represents the immune cells infiltration level and the activity of immune related pathways [2**1**]  Additional file 1: Table S1. The definition of immune terms used for ssGSEA

Genes (27): BMP8A, CCNA1, CD59, CSF1R, ERBB3, GNLY, GPR27, HLA-B, IARS1, ITGA2, ITGAM, KIR2DS1, LAMP2, LONRF3, MAPK7, MARCKSL1, METTL21A, MGAM, MS4A6A, P2RY10, P2RY14, PDCD1, RAB27B, RRAGD, SLC6A4, STAT1, TMED2
Column: 12890_2022_1824_MOESM1_ESM.xlsx-Sheet1-PNOC
Caption: that represents the immune cells infiltration level and the activity of immune related pathways [2**1**]  Additional file 1: Table S1. The definition of immune terms used for ssGSEA

Genes (27): BTNL8, C5AR2, CD6, CEACAM8, CTSS, CXCL11, DACH1, ENG, F11R, GPT2, HLA-DRB5, ITK, KIR2DS2, KLHL7, LAIR1, LILRB5, MBP, MX1, PARVG, PELO, PTGS2, RBMS3, SH2D6, SP100, TACSTD2, TBX21, TOGARAM2
Column: 12890_2022_1824_MOESM1_ESM.xlsx-Sheet1-FCRL2
Caption: that represents the immune cells infiltration level and the activity of immune related pathways [2**1**]  Additional file 1: Table S1. The definition of immune terms used for ssGSEA

Genes (25): CD68, CLIC2, CXCR2, DAPK2, EGR3, FCAR, GZMA, HLA-DOA, HMOX1, IL21R, INPP5F, KIF11, KIR2DS5, KLRG1, KRT80, MMP15, NOS2, PLEK, PSAP, RNASE2, RNF125, SYNM, TNFRSF8, TNIP2, TXNIP
Column: 12890_2022_1824_MOESM1_ESM.xlsx-Sheet1-BACH2
Caption: that represents the immune cells infiltration level and the activity of immune related pathways [2**1**]  Additional file 1: Table S1. The definition of immune terms used for ssGSEA

Genes (25): ABCA1, ADGRE3, CD276, CD7, COX7A2L, CYRIA, DPP4, GZMH, HLA-DPB1, HSPA4, IGF1, IL17B, KNTC1, LAMC1, MS4A2, PILRA, PNPLA6, PRSS23, PTGER2, RAB38, SRA1, STAP1, TMPRSS3, TNFRSF10C, TNFSF15
Column: 12890_2022_1824_MOESM1_ESM.xlsx-Sheet1-CR2
Caption: that represents the immune cells infiltration level and the activity of immune related pathways [2**1**]  Additional file 1: Table S1. The definition of immune terms used for ssGSEA

Genes (22): ABCB1, BASP1, CD96, CREB3L4, FASLG, GATA3, GZMK, HLA-DRA, HSPB6, ITGA2B, LCORL, LRRC32, NUF2, PLAU, PTGES2, PTGIR, TAGAP, TIRAP, TMBIM6, TNFRSF14, TNFRSF6B, TNFRSF9
Column: 12890_2022_1824_MOESM1_ESM.xlsx-Sheet1-TCL1A
Caption: that represents the immune cells infiltration level and the activity of immune related pathways [2**1**]  Additional file 1: Table S1. The definition of immune terms used for ssGSEA

Genes (21): ADAMTS12, BIRC5, CFHR3, CSF1, CSF3R, FCGR1A, GABARAP, IDO2, IGSF6, IL2RB, IL33, ILF2, ISM2, LMNB1, MC5R, PQBP1, PRC1, S100A8, ST8SIA4, TREM1, ZCCHC2
Column: 12890_2022_1824_MOESM1_ESM.xlsx-Sheet1-AKNA
Caption: that represents the immune cells infiltration level and the activity of immune related pathways [2**1**]  Additional file 1: Table S1. The definition of immune terms used for ssGSEA

Genes (19): ANK1, CD276, CDC25C, CHRM3, CSNK2A2, CX3CR1, FN1, GPX1, HK3, ITIH2, LCK, MICA, PSAT1, PTGES, S100A9, SLC18A2, STAB1, TEX264, TREML1
Column: 12890_2022_1824_MOESM1_ESM.xlsx-Sheet1-ARHGAP25
Caption: that represents the immune cells infiltration level and the activity of immune related pathways [2**1**]  Additional file 1: Table S1. The definition of immune terms used for ssGSEA

Genes (19): AMPD2, ANKRD22, CCR8, CD40, CDC7, CLEC7A, CSTA, FSTL1, HLA-F, IKZF1, KDM4C, KRT23, MPL, MPZL1, NCAM1, RGS1, RHOA, TNFRSF12A, VNN1
Column: 12890_2022_1824_MOESM1_ESM.xlsx-Sheet1-CCL21
Caption: that represents the immune cells infiltration level and the activity of immune related pathways [2**1**]  Additional file 1: Table S1. The definition of immune terms used for ssGSEA

Genes (18): B3GALT2, CENPF, CLTB, COL23A1, CSTB, FABP1, FES, FUCA1, HLA-G, KIR2DS4, NCR2, NKG7, PROK2, RTKN2, SCARB1, SLC25A37, TNFRSF4, TNFSF12
Column: 12890_2022_1824_MOESM1_ESM.xlsx-Sheet1-CD27
Caption: that represents the immune cells infiltration level and the activity of immune related pathways [2**1**]  Additional file 1: Table S1. The definition of immune terms used for ssGSEA

Genes (17): C1orf162, CAMTA1, CD14, COL4A4, CSF3, CTPS1, CXCR6, FABP5, GBP3, HLA-DMB, KIRREL3, NPL, NRP1, PIK3IP1, RALB, SAMSN1, TNFSF14
Column: 12890_2022_1824_MOESM1_ESM.xlsx-Sheet1-CD38
Caption: that represents the immune cells infiltration level and the activity of immune related pathways [2**1**]  Additional file 1: Table S1. The definition of immune terms used for ssGSEA

Genes (17): BLNK, CCR9, COL5A3, CTSD, DHFR, FADD, FZD2, GLS2, HHLA2, HLA-DPA1, PDCD1LG2, PTRH2, RETNLB, SDCBP, SELL, TNFSF4, TREML4
Column: 12890_2022_1824_MOESM1_ESM.xlsx-Sheet1-CLEC17A
Caption: that represents the immune cells infiltration level and the activity of immune related pathways [2**1**]  Additional file 1: Table S1. The definition of immune terms used for ssGSEA

Genes (16): BMP3, CD244, CD40, DAB1, EVI5, FST, GASK1B, GRB2, IFIT3, MFAP3L, NFATC2IP, PDCD6, RNF141, TIMM13, TRAT1, VNN2
Column: 12890_2022_1824_MOESM1_ESM.xlsx-Sheet1-CLEC9A
Caption: that represents the immune cells infiltration level and the activity of immune related pathways [2**1**]  Additional file 1: Table S1. The definition of immune terms used for ssGSEA

Genes (15): CD274, CX3CL1, DLEU7, GATA2, GSTA4, HNMT, LST1, MICB, MINPP1, PRDX1, PTGDR2, RETNLB, SEC14L1, XPO6, ZAP70
Column: 12890_2022_1824_MOESM1_ESM.xlsx-Sheet1-CLECL1
Caption: that represents the immune cells infiltration level and the activity of immune related pathways [2**1**]  Additional file 1: Table S1. The definition of immune terms used for ssGSEA

Genes (14): BCL2, BMP5, CLEC4C, DOC2B, GMPR, HAVCR2, HELLS, IFIT2, IFT80, KIR2DL1, MSRB1, RAE1, RPS24, SLC15A3
Column: 12890_2022_1824_MOESM1_ESM.xlsx-Sheet1-Unnamed_28
Caption: that represents the immune cells infiltration level and the activity of immune related pathways [2**1**]  Additional file 1: Table S1. The definition of immune terms used for ssGSEA

Genes (13): CD27, CD4, CDC5L, CXCR2, EMP1, EMP3, HDC, IL26, ISG15, KIR2DL3, RAET1E, RPS7, TNFAIP2
Column: 12890_2022_1824_MOESM1_ESM.xlsx-Sheet1-Unnamed_29
Caption: that represents the immune cells infiltration level and the activity of immune related pathways [2**1**]  Additional file 1: Table S1. The definition of immune terms used for ssGSEA

Genes (13): BTLA, CD300LF, F12, FGF18, HEY1, KIR3DL1, LAIR2, NME8, OAS2, RPS9, SIGLEC7, TNFRSF10D, UBD
Column: 12890_2022_1824_MOESM1_ESM.xlsx-Sheet1-Unnamed_30
Caption: that represents the immune cells infiltration level and the activity of immune related pathways [2**1**]  Additional file 1: Table S1. The definition of immune terms used for ssGSEA

Genes (12): ABTB1, ACTR3, BMP2, DBNL, FRMD4A, FURIN, FUT5, HOXA1, KIR3DL2, LGALS9, REL, SIGLEC9
Column: 12890_2022_1824_MOESM1_ESM.xlsx-Sheet1-Unnamed_31
Caption: that represents the immune cells infiltration level and the activity of immune related pathways [2**1**]  Additional file 1: Table S1. The definition of immune terms used for ssGSEA

Genes (12): CCL13, CRYBB1, CXCL14, FZR1, GAB3, HS2ST1, KLHL21, NCR1, OAS3, RAB1A, TMIGD2, TYRO3
Column: 12890_2022_1824_MOESM1_ESM.xlsx-Sheet1-Unnamed_32
Caption: that represents the immune cells infiltration level and the activity of immune related pathways [2**1**]  Additional file 1: Table S1. The definition of immune terms used for ssGSEA

Genes (10): CCL28, CD28, CD44, CHST12, FOSL1, GATM, HRH1, HS3ST1, PHRF1, SLA
Column: 12890_2022_1824_MOESM1_ESM.xlsx-Sheet1-Unnamed_33
Caption: that represents the immune cells infiltration level and the activity of immune related pathways [2**1**]  Additional file 1: Table S1. The definition of immune terms used for ssGSEA

Genes (10): BCL11B, CD48, CLIC3, CXCL3, GFPT2, HLA-DQA2, IGFBP5, PPARG, TSLP, WNT5B
Column: 12890_2022_1824_MOESM1_ESM.xlsx-Sheet1-Unnamed_34
Caption: that represents the immune cells infiltration level and the activity of immune related pathways [2**1**]  Additional file 1: Table S1. The definition of immune terms used for ssGSEA

Genes (9): BMP6, BST2, CDH3, GPR25, IVNS1ABP, KANK2, SIGLEC5, SLC7A7, TNFRSF25
Column: 12890_2022_1824_MOESM1_ESM.xlsx-Sheet1-Unnamed_35
Caption: that represents the immune cells infiltration level and the activity of immune related pathways [2**1**]  Additional file 1: Table S1. The definition of immune terms used for ssGSEA

Genes (9): CCL21, CD40LG, GREM2, KIR2DL2, LDB3, MYL6B, OAS1, SLAMF9, SPP1
Column: 12890_2022_1824_MOESM1_ESM.xlsx-Sheet1-Unnamed_36
Caption: that represents the immune cells infiltration level and the activity of immune related pathways [2**1**]  Additional file 1: Table S1. The definition of immune terms used for ssGSEA

Genes (7): ADORA2A, CXCL9, HAVCR1, LGMN, NAA16, NOX1, TREM2
Column: 12890_2022_1824_MOESM1_ESM.xlsx-Sheet1-Unnamed_37
Caption: that represents the immune cells infiltration level and the activity of immune related pathways [2**1**]  Additional file 1: Table S1. The definition of immune terms used for ssGSEA

Genes (5): CCL23, HSD11B1, PLA2G2A, UBASH3A, VTCN1
Column: 12890_2022_1824_MOESM1_ESM.xlsx-Sheet1-Unnamed_38
Caption: that represents the immune cells infiltration level and the activity of immune related pathways [2**1**]  Additional file 1: Table S1. The definition of immune terms used for ssGSEA

Genes (5): CD160, HUNK, IFIT1, IL6, YBX2
Column: 12890_2022_1824_MOESM1_ESM.xlsx-Sheet1-Unnamed_39
Caption: that represents the immune cells infiltration level and the activity of immune related pathways [2**1**]  Additional file 1: Table S1. The definition of immune terms used for ssGSEA

Genes (6): CCDC88A, CD44, CYP27B1, IFITM3, IGF2, TNFRSF18
Column: 12890_2022_1824_MOESM1_ESM.xlsx-Sheet1-Unnamed_40
Caption: that represents the immune cells infiltration level and the activity of immune related pathways [2**1**]  Additional file 1: Table S1. The definition of immune terms used for ssGSEA

Genes (6): CLEC1A, EIF3M, IL17RD, IL1RN, RCSD1, TNFSF18
Column: 12890_2022_1824_MOESM1_ESM.xlsx-Sheet1-Unnamed_41
Caption: that represents the immune cells infiltration level and the activity of immune related pathways [2**1**]  Additional file 1: Table S1. The definition of immune terms used for ssGSEA

Genes (162): ADAM8, ADCY2, ADORA2A, AGMAT, AHR, ANKRD30B, ARID3B, ATG10, ATG16L2, ATP6V1B1, B3GNT8, CACNG2, CAMK1, CAMK2B, CAMP, CCL2, CCL22, CCL24, CCR7, CD300LB, CD302, CD93, CEACAM1, CEBPE, CEP152, CHST7, CIDEA, CLC, CORO1A, CPD, CRISPLD2, CST7, CYFIP2, DDIT4, DENND3, DMWD, DNAH17, E2F6, ELAVL4, ENO2, EOMES, ETS2, EVI5, FFAR3, FGF9, FHL3, FSCN1, GABRB1, GALNT3, GFOD1, GK, GPD1, GPR132, GPR84, HDC, HES4, HIP1, HLA-DRB1, HOXB7, HSD17B7, HSPA6, HTR3B, ICAM3, IER3, IFI27, IGFBP2, IL18, IL18RAP, IL3RA, IRAK2, IRAK3, IRF2BP2, ISG20, ISL1, IVNS1ABP, JARID2, KCNJ2, KIAA0408, KIF19, KLHL27, L2HGDH, LAMP3, LEP, LHX2, LMOD3, LRRFIP1, LRTM1, LY86, MARCKS, MARCKSL1, MCM8, MFSD11, MLLT6, MSX1, MXD1, NEDD4L, NFE2, NFKB2, NINJ1, NLRP3, OLIG1, OLIG2, ORM1, ORM2, P2RY8, PADI4, PDE7B, PELI1, PELI2, PGLYRP1, PHACTR1, PI3, PIM2, PLAU, PRICKLE1, PRMT2IP, PRR7, RAB3IL1, RNF150, S100P, SAMSN1, SEMA6A, SEZ6, SLC19A3, SLC5A8, SLC7A11, SLCO4A1, SPARC, SPINK1, SPP1, SPRR1B, STK39, STON1, STOX2, TAGAP, TCEA3, TDRD1, TGM3, THBS1, TKTL1, TMEM14A, TMEM154, TMEM71, TNFAIP3, TNFRSF1B, TNFSF14, TNIP1, TPSB2, TREML2, TRIB1, UGT2B7, UPB1, USP49, VSTM1, YPEL3, YRDC, ZC3H12A, ZDHHC18, ZNF14, ZNF223, ZNF395, ZNF786
Column: 12890_2022_1824_MOESM2_ESM.xls-Sheet1-Gene_symbol
Caption: between the two molecular subgroups, WGCNA was performed using the expression profiles of the 16**2**  Additional file 2: Table S2. The details of the genes in each of the WGCNA modules

Paper: PMC8742931
